Paper: PMC6951025
Gene lists read by software from the paper's tables and supplementary files (Rummagene). Names were converted to human gene symbols, whatever the organism studied; row order is not kept.

Column: 13045_2019_839_MOESM3_ESM.xlsx-PicTar-HDGF
Caption: patients into LINC00958high and LINC00958low groups based on the median expression value (2−△△Ct = 0.1**3**)  Table S1. The correlation between clinicopathological characteristics and LINC00958 expression level in 80 hepatocellular carcinoma patients
Genes (326): JMJD8 TANC2 PHF6 ZNF609 CELSR2 GLYCTK KLC2 TMEM258 CBL MICOS10-NBL1 AGO1 USP46 SIGMAR1 BCL11A HMGN3 ANKRD40 PLAGL2 PCDH7 DMXL2 ESRRA MARK2 TIMP2 ZBTB39 FBXL18 SOS2 RC3H1 BACE1 PIM1 MOSMO CD47 MLLT10 ITGB8 YPEL2 ATXN1L TBC1D10B PELI3 TXLNG NAA15 ARHGEF12 NAPB BCL2L2 AHDC1 GFRA1 TFAP2C KCNC4 RANBP3 DOCK9 REEP1 TYRO3 CDK16 CALM1 PPTC7 CAPZA1 SRSF1 RBPMS VAMP1 ZFAND6 TOMM22 GNAL PLXNA2 GALNT7 GCC2 TBL1XR1 SPTBN2 SEC24C LMO4 TGOLN2 TLE3 ZMYM2 SMARCC1 BTBD1 NHERF2 PRP4K TAB3 SAMD4A RUBCN VASN CADM1 PEDS1-UBE2V1 RGPD8 SLC16A3 FCMR ESPN NMB ZHX3 LRATD2 DESI1 TMEM33 PRR14L NCKIPSD TAF15 MRC2 ZFHX3 PARD6G NSD1 KMT5A IP6K1 GRAMD2B FIGN ABHD2 LRRC14 TMEM248 FZD7 IGDCC3 RAB5B AMMECR1L SUSD6 RFX7 PPP1R12A RBM25 BCL9L MAMSTR PCDH19 ACSL1 CREB5 USP42 PPM1H SLC12A4 USP3 CSF1 MYO1C RNF44 UBE4A BCL11B GNAI2 ZFAND3 JADE2 ARL8B HMG20A GSK3B RGPD4 RAB4B DOLPP1 FAM53C NOMO2 IRS1 ROR1 RTF1 HNRNPUL2 EIF4G1 CENPO SMG7 PROSER1 KPNA4 PIK3CB PDRG1 SDAD1 LAMP2 PTHLH CLASP1 NUFIP2 TENT4B GRINA LUZP1 GATAD2B TBC1D24 UGGT1 CALU ING1 TWF1 STX6 ERLIN2 ZNF710 CDS2 NRARP NOMO1 ATP2A2 TET3 TGIF2 ALKBH6 CAMK2D CNOT2 DENND2B FGFR1 UHMK1 CHPF BTAF1 TRAF3 TLE4 CREB1 PTER SMYD5 CHMP4B MECOM NAA30 CELF2 KPNA1 BCL2L11 PPME1 TNFAIP3 DAGLA NRXN3 EMILIN3 TAOK1 VASP ARL2 TMEM97 CDC42SE1 UBAP2L THRAP3 HOXD4 SNX12 PCNX1 OTUD4 ARMC5 CRKL DEK MED19 CMTM4 RGMA WDTC1 DLL1 NRIP1 SEPSECS TRIM33 CISD3 OXR1 NDC1 ARF5 RIMS4 YWHAB EXOC5 WDR33 SCARB1 MYEF2 TRPS1 PTPRJ UBE2R2 PAPPA ITCH PNPLA6 ATP2B4 CREBZF NDOR1 GALNT1 NEMP1 EZH1 NOMO3 ARPC5L LARP1 TRIP10 PPP6C JPH1 POLR2F RAB35 PGRMC2 QKI TRA2B MAPK1 ARID1A PTDSS1 CDK6 MAPK1IP1L PARP16 ME2 PURB MMS19 HS3ST5 TNPO1 KDM2A CPSF4 STAG2 VTI1A NPTN ZBTB41 BAZ2A REPIN1 ADSS2 CPD ANKRD52 COL12A1 PHLPP2 NHSL3 LY6E RGPD6 SLC6A9 RAPGEFL1 IPO7 DOK4 CAMTA1 PANK1 PHC2 SHOC2 PAFAH1B1 BNC2 PEG10 HDLBP RALGAPB CPEB4 PPARGC1A RAB14 FCHO1 SPCS2 CELF1 SP1 ZBTB38 MINK1 NRP1 PSIP1 WDR82 ATXN7L1 DNAJB6 SOCS7 CNTFR THY1 SNX18 HIPK1 TRIM44 PHKG2 SETD5 SLC25A25 CDIPT PAFAH1B2 FOXP2 UBE2Z MIER3 LRP1B POU2F1 PYM1 NAGPA RASSF5 HOMER1 MB21D2 YWHAZ PLS3 PICK1

Column: 13045_2019_839_MOESM3_ESM.xlsx-TargetScan-HDGF
Genes (273): EFHD1 ATRX UBE2H NOTCH2 WDR82 ATP8B2 DBNDD2 PANK1 MECOM GSK3B CD47 FAM53C PTER TMED9 AFMID LRP2 SOX12 TIMP2 HS2ST1 RNF8 NRARP PRR14L FOSB ITGB8 TRA2B NBR1 KLC2 SPTBN2 ZFHX3 SMARCC1 NCKAP5L RAPGEF1 PKD1 HMG20A NUFIP2 CPEB4 HMGA1 PNPLA6 MLLT10 LUZP1 TNFAIP3 ANKRD6 PLD2 CEP170B TLE3 FBXO32 GLG1 CAPRIN1 USP20 SNCA PURB FOXP2 TMEM248 TBL1XR1 CPA4 CDK6 NHERF2 TBC1D10B KPNA1 AKAP13 EZH1 RFX7 HDLBP ZNF609 WDR83OS NIPSNAP1 PRKAR1A GALNT7 PIM1 FBLN5 APH1A PDRG1 BCL2L2 KIF1B SLC18B1 UBE4A AGO1 DOCK9 SMYD5 LRP8 NOMO2 USP24 DMXL2 ACOX1 TRIP10 CALU ATG14 POLR3A SRSF1 DIAPH1 TXLNA PLEKHG3 KLHDC10 CTNNB1 EEIG1 NCKIPSD TNPO1 WDTC1 SORL1 CDS2 TLK1 CPSF4 CSF1 ZBTB39 CTNNBIP1 PEG10 NDC1 ERC1 TGIF2 PPME1 SYS1 HNRNPUL2 FBXO44 TWF1 THRAP3 AHCYL1 TAOK1 BCL2L11 NSUN4 CHAC1 NAA50 RTL6 LARP1 ABI2 ZNF512B NOMO1 BCL11A NAA15 PPP2R1A NSD1 SMG5 PROSER1 SAMD4A PHF6 KLHDC3 ANKRD52 SEC24C INTS2 TMEM33 MED19 CRKL SLC12A9 SARM1 PSIP1 AAR2 TET3 DMWD TNFAIP8 PCGF3 CELF1 GIGYF2 QKI BMP2 ASXL2 MINK1 SHOC2 ZFAND3 PIP4K2B DCAF10 PPP1R12A ZNF395 PLAGL2 RTF1 IRS1 C9orf78 UCP2 UBE2O HMGN3 BAZ2A SPIRE1 NDOR1 PPP2CB ZNF687 ARPC5L SPATS2L STAG2 FIGN RASSF5 DEK CHD2 IP6K2 RNF44 MEAF6 LRP1B INCENP PFKFB4 RAB6A POU4F1 ZNF217 IRS2 TAF15 RAB4B ARHGEF12 UBAP2L TOMM22 ATP2A2 VPS53 CD276 EXOC5 CPD DOLPP1 DESI1 TATDN2 RAB5B ATP2C1 BCL11B CD320 TRPS1 GATAD2B DLL1 STX6 PAFAH1B2 PPP6C NMT1 CTBP1 PAPPA TLE4 IPO9 LIMK2 AKAP12 ASXL1 NOMO3 CADM1 FAT4 MAPK1IP1L TMEM161B TMEM135 CHPF MAST4 MAPRE1 AP1S3 LY6E KPNA4 PARD6B ARL8A PHLDA3 SCARB1 RAP2B MFN2 TGOLN2 MARK2 TPP1 PLPP3 UHMK1 AMER1 SDAD1 GCC2 ERLIN2 VRK3 ITCH SLC6A6 RPS6KA3 ANKRD40 PHLPP2 MFSD6 RUNX1 UBE2R2 MITF HIF1AN CBX5 TMEM97 RAB14 EDF1 ACLY CCNT2 MTPN ARID3B BTAF1 PTGS2 HSPA12A KCNK3 ARL2 RAB35

Column: 13045_2019_839_MOESM3_ESM.xlsx-miRDB-HDGF
Genes (797): HR CHPF PDRG1 PHF21A ESRRG DMXL2 BAX ZBTB39 THSD7A RECQL5 SCN1A ATG16L1 RNF180 CCDC198 GPX4 PANK2 RHPN1 HMG20A RPL37 PRR15L WWOX PHACTR3 HMGN3 ZSWIM5 PID1 DUSP15 FGFR1 EDF1 CTDSP1 NFATC2 CAPN11 GPR6 SLC13A3 SORCS1 NAA60 NPTXR AREL1 LDOC1 ZNF395 LUZP1 EFR3B EXOC6B ZFP41 TBC1D24 FAM156B PLD2 MTCL2 AMMECR1L SVOP GPD1L WNT3 VDR CREBL2 DOLPP1 CERT1 MIEF1 KCNJ13 NAA15 PARD6G NADK THRAP3 STX1B PARP16 RNF2 BNIP5 PPP2CB CDC14A MAMSTR SARM1 NEK6 CHAC1 USP3 CYRIB NDC1 RALGAPB ANKRD33B FAM135B BCL2L11 STUM TBC1D19 ATXN1L PDE5A TGFBRAP1 RPUSD1 ATXN7L3 MED10 INVS DHX34 CDC37L1 SLC6A12 MTMR3 ZCWPW2 CBX2 NYAP2 DCUN1D4 SSH1 PRICKLE2 TBC1D16 ZNF609 DOCK9 ATP8A1 PLXNB1 ZNF710 NEO1 ATP8B2 NALF1 RBM20 RUNX3 NOTCH2 TRAF5 BTBD1 COA7 CDK6 PLXDC2 SLC39A3 HSPA4L FBXL20 NFIA GPR85 TAOK1 PTPN4 CASKIN1 RNF169 UCHL1 CLRN1 SLC36A1 PFAS TMEM33 UBE4A SPNS2 NAP1L4 SYNCRIP TSNARE1 PELI3 OXR1 KCNQ2 KIF21B HPS4 PSMD10 IL17RD MMP24 KIF7 HOXA4 IRS2 TBC1D10B TMED1 ABHD2 SIK2 PHF20L1 LAIR1 UBE2V1 TWF1 FAM156A COL8A2 FAM20B NDUFC2 PPTC7 SCN3A NTN1 TSC22D1 SLC6A13 FIGN COLQ AKAP13 PLA2G3 CNIH1 MBLAC2 GGT6 SHISAL1 RNF8 GRB10 KCNQ3 PDP2 KRTAP4-4 THAP11 DHRS12 TMEM248 LPGAT1 IL2RB DGKG ARHGAP35 ARHGAP31 KLLN ARMC5 SIK1 KRTAP2-2 PURB CPSF4 TMEM161B MAP3K4 MFSD6 PDXK TMEM43 TRAF3 COG2 CSF1 MED15 NLRP2B CTNNB1 JAKMIP2 ACVRL1 MINK1 PCMT1 MIEF2 MED19 UHMK1 CPEB1 PROSER1 SCOC CCDC90B PALM2AKAP2 ZFHX3 SPPL3 ATP2A2 STX17 PLXNA2 GATAD1 PAFAH1B1 NRL ZGLP1 ACOX1 EGFLAM ANKRD60 UGGT2 DOCK8 EPS8L2 COG5 KRTAP9-3 FLOT2 MTMR12 PDPK1 MAPK8 DBNDD2 EEF1A1 EEIG1 NSD1 MMS19 FEM1A FAM110D PANK1 SP7 AGO1 CD84 GCC2 FAM53C VPS53 SIGLEC6 RAB1B B3GALT5 POLR3G ADGB PIM1 NMB CPNE4 PTEN AFMID KCNC2 PPP1R8 NUFIP2 VAV2 SUPT6H SEMA5A DAPK2 CEP44 DFFB KCNC4 TMEM135 RRP7A ZBTB10 ITIH1 SRRM3 YBEY ZNF341 FAM133B NCOA4 PAN2 HOPX TRABD2B USP20 EZH1 GARRE1 MBTD1 UBALD2 SOS2 TRAPPC3 ABLIM1 ZNF33B LTF SMYD5 CELF2 ZNF264 LPIN2 ASF1B RBM34 CRKL MAK16 REEP4 TTC39B CAMK2A CHFR SOX8 AP1G1 LRP2 DPP8 PRDM16 IRS1 ERFE GOSR2 RETREG2 ARHGAP6 CPA4 SMARCD1 NOS3 VANGL2 SNTB2 JMJD4 GABARAP TGIF2 TEX2 DIO3 ZBTB20 CNOT9 LHX6 PHF6 UNC5C S1PR3 MAP9 CTNNA3 PRDM5 PDE4A CTSS IQSEC3 ZIC1 CYLD LRP1B DLGAP1 CHMP4B FNDC5 ERRFI1 DHRS4L2 PDLIM5 SLC23A2 SIT1 ATP6V0E2 TPR TTYH3 MLLT10 SCAMP4 LPCAT1 TAFA4 SLC13A1 KRTAP10-11 MFN2 PYGB TRAF7 RAB39B MEAF6 ADORA2A GPN1 TUT4 NSFL1C VASH1 F8 SLC27A1 ATP6V1C1 CKB ALDH1B1 COL4A5 SYS1 HAPSTR1 GDNF CENPM RNF115 UBL4B EXOC2 SLC9A1 KSR1 GYPC TNPO1 SPINK2 BCL11B IPO11 SLC25A42 LARP1 PTPN14 MUC3A ARHGAP18 NHERF2 MECOM LMX1B PPIL2 TMEM127 TGOLN2 HIP1 C10orf90 USP30 BAZ2A TANC2 ACSL1 CDH8 RAP1GAP2 TRAF1 CBL TRDMT1 ADSS2 VWA2 DCAF10 CTNNA1 CCDC42 PITHD1 PCDH20 DIDO1 SLC22A23 ATP2A3 LSM12 KIAA0930 RGMA ARID3B NECTIN1 BNIP3 MAK PTAFR FAT4 GALNT7 MAPK13 CDIP1 RNF212B GNAL CACFD1 TLK1 GLOD5 PIK3CB MITF ZNF214 HSPA12A TNFSF10 GATD3 NEURL1B VASP CCDC149 CDC42SE1 RIMBP2 CEP85 TMED5 TUBGCP2 HTT UBAP2L KIF16B KMT5A SGCA FUT3 AEBP1 ARMH3 AHNAK2 ADRA1D TFAP2C CHD2 ERG28 DIAPH1 SLC43A2 YKT6 BCL9L RTF1 OPRK1 DNAJC5 ESYT2 PROX1 TRIM33 CCND2 PAK3 CDK13 TLE3 AMER1 NECAB3 NDUFAF3 TMEM225 COP1 TRIM66 RELN RAB4B SCN2A PLD5 CAMTA1 CLDN23 GSTZ1 HMGN4 ARF4 PDE11A PGGT1B DPYSL5 ATP2B4 RFX7 CLIC5 HDLBP CPEB4 ZBTB9 SMARCC1 CDR2L SDAD1 KCNH8 FAABTP PRKAR2A KRTAP10-4 C1orf226 PER1 SPEN SPDYE3 STAG2 PTER CD247 CALM1 FIBCD1 SKI SRM PGRMC2 PPM1H MAP6 SMOC1 GFRA1 KPNA1 GALNT18 VIRMA CCDC141 UAP1L1 ARHGEF3 NDOR1 CMTM4 DBNDD1 PWWP2A BTAF1 GIT2 MYRIP SRGAP1 PVRIG TENT4B ZNF346 IZUMO2 TDRD1 TOMM22 MARK4 NCS1 CREB1 CALU UNC13C PGPEP1 SOCS2 LURAP1 RIMS3 PRR14L SLC31A1 SEMA4D TBL1XR1 SEC31A BANP ALS2 SRRM4 RAB14 KIAA0513 NHSL1 DAGLA SNX8 NSUN4 RNF214 ST6GALNAC1 NUAK2 HTR3E GPD1 TRIM59 CELF1 IPO7 PPP1R12B SLC7A6OS CARTPT RGS22 YWHAZ VASN RIPOR2 SETDB2 SOCS7 PLAGL2 TRPS1 XRN1 MAPK1IP1L PGF SLC1A4 SEMA3D FBLN5 ASXL1 ANKRD40 FBXO32 WDTC1 SLIT1 SPPL2B MLXIP CAND1 ARHGAP17 LIMK2 MTA3 USP24 MFAP4 PTPRD KDM2A ZNFX1 UGGT1 RUBCN LRTM2 MYO1D DMWD FSD2 MPIG6B C3orf18 CNTN2 ARVCF NMT1 STK32B CDK5R1 ZNF641 DLL1 MECP2 SIGMAR1 ACVR1B INO80C SAR1A MVB12B BRPF3 MIPOL1 RGPD6 HSD17B8 APOBEC2 GJA1 SAMD4A SUSD6 GPATCH1 CRIP2 CECR2 BTRC CBR4 TUBB8 TSKU KCNAB2 CNTNAP1 SLC25A44 ARHGAP26 FBP1 RNF150 SCN5A GPA33 PPM1L TPPP MAPRE1 FGF14 RC3H1 TET3 PFKFB4 PARP15 TRA2B TXN2 CLSTN1 ABL2 ESPNL ARHGAP10 HNRNPU QKI RFESD DERA PRRC2B BMP8A LIFR ARL2 MPI SULF1 PITPNM2 KANSL3 SORBS1 CNTNAP3 QSOX2 JPH1 KRTAP1-5 BACE2 GINS3 RPL13 DNM1 MYO18A MEF2C LFNG HECW1 DNAAF19 MTPN GSK3B MOBP PYM1 BCL11A ZKSCAN3 ABTB3 CDC23 DCUN1D3 AOPEP ZFAND3 ASTN1 KIF1B ERC1 RASEF PLXDC1 MRPS25 PSD4 SLC8A1 PCLO WDR86 KBTBD2 ALDH3A1 IGSF3 RSAD1 UTS2B CD276 SCP2 PNPLA6 SLC25A25 PTPRJ ZNF12 NCKIPSD TAB3 NPTN LPP CAPN5 CLASP1 UBE2R2 CXXC5 RCSD1 ITGB8 AHCYL1 SYT15 POTEM ARHGEF12 CHRNA4 MTCL1 RNF216 DOK2 FAF2 MFSD6L UBE2H ICOSLG TMEM132E CHRNA10 SPTBN2 MBNL1 RPTOR SLC25A39 RPH3A NOMO3 PRR23B MARVELD1 MTM1 VSTM4 NAA30 TOLLIP RAPGEFL1 RNFT2 KIF13A PEDS1-UBE2V1 MAPK1 WNT7A PANK3 IKBKB CDC42BPB PLS3 CTBP1 COL6A3 RAB15 JAG2 TFAP2D MTMR4 PPP6C RPIA EXOC3L2 NAA50 HPSE2 WDR83OS PPM1A PNPLA7 PPARGC1A BACC1 SNX12 LEPROTL1 LGSN ALPK2 TMEM86A TSPAN11 GRAPL SEMA4F MTF1 HDAC9 TBC1D5 FOXRED2 SEC24C USP46 GPR162 SLC22A11

Column: 13045_2019_839_MOESM3_ESM.xlsx-RNA22-HDGF
Genes (412): RBM4 ARMH3 TRIM26 UBR4 TMEM45B CADM3 SLC67A2 PIGH KMT2E PLXNA3 GPR3 KDSR SF3B2 PSMD8 SP2 KLLN SNAP47 ADISSP SRPK1 RFT1 ADGRB2 SBNO2 ANKRD33B PBLD ABHD2 USP35 CBFA2T2 MICU1 NAPA VSIG10 HCK CRIP1 DNAJC5 ACTBL2 CYP2S1 TFR2 ENSA JPH2 TMEM94 RET PDGFRA INTS12 COLGALT1 EMP2 ALG2 SPEN SF3B3 SRRM2 RBM25 MPI ZBED6 SETD1B APOB FOCAD SSH1 TRAPPC14 FHIP1A FIRRM STEAP3 RNF139 HOXA7 HARS1 RGS3 ZHX3 FGFR1 SVIL GREB1L CCAR1 CLTCL1 ARMCX5 PEDS1 RAB15 GCDH ZNF587 ABCD1 MED11 MTMR12 ATP6V0B PIK3R4 NPIPB13 NDRG4 MTMR3 TMEM52 NAT9 RHBDD2 KDM6B TASOR2 ZMYM4 RHPN1 SORBS2 CHAF1B SRGAP1 SMAP2 TTN ADAM19 CLMN KRT8 EPN3 R3HDM1 PCNX3 PARM1 EIF4G3 TNK2 HNF4A RHOBTB2 PCYOX1L AMIGO1 GPRC5A GDI1 DEDD2 ADAMTS4 TSEN2 SIGLEC11 TNS3 NOCT DGKZ TRAF3 MMP15 MBOAT7 MECP2 UBAP2L CHAMP1 DUSP1 ORM1 FAM168A LYNX1 ZFR ZBTB10 DUSP6 COG1 MVK ARHGAP35 CCDC61 NGFR TLN1 PODXL2 VGLL3 VTI1A SEC61A1 VPS51 RPS6KA1 FH MFSD12 TSEN54 ERG28 KLC1 CACNG4 TEX261 PCK2 ORM2 MIA3 LRRC8D SLC25A25 LLGL2 SLC20A2 TBC1D24 FKBP10 SFI1 MYRF CES1 NEURL1B CLN3 HCFC1 INTS1 HNRNPUL1 CCDC6 SMARCC2 TATDN2 CTDSP2 TMEM183A SORBS3 RFWD3 ZMIZ2 TMEM121 MYH9 TAPBP BACH2 SMG5 GPN3 MAML2 NLK EDF1 SNAPC4 BIRC5 ROBO4 HGF LONP2 ZNF428 SLC49A4 AKAP13 ASB1 CDC42SE2 TMEM161B RPRD1A ABCA7 OS9 ESRP2 HABP2 DNAJB6 INTU USF2 CPSF4 PHACTR4 ZNF777 TRIM62 PANK2 CALD1 CRAMP1 SERTAD4 NUDT5 TLCD3B LIMD1 SDHAF2 DUSP8 ACBD3 PURB ZHX1 SLC9A7 CYP2C8 CCDC50 DHX36 GFRA1 SMG9 DNPEP PITPNA HHIP MZB1 E2F4 ATP8B2 TANGO6 CYP2C18 FBXO41 CHMP7 LRRC8E RAB3IP RORB NAA60 TRAP1 SIMC1 TRAF7 ADAMTSL5 FAM20A SLC25A17 PHLDA3 NFATC3 CNIH2 ATP2A3 AP3B1 RUBCN KLHL18 EFHD1 ANKRD17 SIGMAR1 PEX6 SYNE3 TGIF2 ATP2B1 UBAC2 CLSTN3 ZDHHC3 HIP1R CERS6 PAFAH1B3 NOTCH2 SRCAP HDLBP PRKCSH TMEM18 TBL1X EPB41L5 TTYH3 TRRAP SUSD1 N4BP1 KHK C6orf132 CPNE7 ARPP19 GATAD2A GSG1L CTNNAL1 MDC1 MAP4K2 ARHGAP17 AMER1 TUBA1C MOSPD3 ECEL1 NECTIN1 RAB22A PARP12 TMEM204 CCDC88A CTSZ QPRT TCF20 ATP11C SPOP LRRC41 MRPS2 ZNF697 NF1 LYNX1-SLURP2 ATP11A SUSD2 FN3KRP CHMP2A BICRA SETD1A SLC2A6 HID1 REV3L BMP2K ARHGDIG APOD ITGA9 CACNB3 RCC1 SLC38A10 MMS19 CARHSP1 CDH13 SLC16A13 NRIP1 DNHD1 COPA SCAMP3 MRTFA ASGR1 RBM14-RBM4 RPS6KA3 POLR2F ISX PRRC2A MTMR14 TIRAP HSPA13 WSCD1 SLC26A1 ZBTB12 FKBP15 STXBP1 BLOC1S2 ONECUT2 SUMF1 SPRED2 PIK3R2 CD93 ADCY6 CACFD1 HGFAC ZC3H11A SCO2 KMT5C KLC4 ERAP2 LYPD6B APP PHF10 NUP160 SLC9A1 UBTD1 AFF4 STK40 SLC66A1 GTF2E1 PSMD2 PRR12 HR SLC25A11 XBP1 FLOT2 PSMA4 LZTS2 MAN2B1 PML ATP2B4 CHCHD6 TCHP CD59 NCOR1 YWHAB SMIM3 ZSWIM1 HAUS6 RMI2 PRMT2IP RABGAP1 COL6A1 ADM2 NFIC KIFC3 C2CD2 MFAP4 JPT1 C19orf47 KHDC4 DCAF7 APBB2 DDX54 SETDB1 MAN2C1 RTL8B CASZ1 MYO1F BTBD1 SGSM2 LAMC3 EHD2 CTTNBP2 DDX11 OGFR

Column: 13045_2019_839_MOESM3_ESM.xlsx-common_elements-6_common_elements_in_PicTar_TargetScan_miRDB_and_RNA22
Genes (6): PURB TGIF2 UBAP2L HDGF HDLBP CPSF4
